Paper: PMC10278296
Gene lists read by software from the paper's tables and supplementary files (Rummagene). Names were converted to human gene symbols, whatever the organism studied; row order is not kept.

Column: 12920_2023_Article_1576.pdf-2-Gene
Genes (13): DDC UGT1A8 VCAN FCGBP KARS1 PROKR1 MYCBPAP PNPLA5 PCDH15 KIAA0513 ZFAT ASIC2 BACH2
